Paper: PMC4995371
Source: Rummagene, which extracts columns of genes from supplementary tables. Genes are given as human symbols even where the study used another organism, and not in the table's order.

Column: srep32129.nxml--gene
Caption: Significant (q < 0.05) differential expression was found for 15 genes after STOX2-IT3-lncRNA downregulation (**Table 1**)  Differentially-expressed genes after downregulation of STOX2-IT3-lncRNACEBPADLL4GADD45GSTK4-AS1ARCRASD1FAM222ARND1GOLGA6L10RPS17MMP1PYGMFAM83ECHD5GNN
Genes (13): DLL4, SACK1E, RND1, MMP1, RPS17, PYGM, ARC, GOLGA6L10, GADD45G, RASD1, FAM222A, CHD5, CEBPA
